Paper: PMC9107270
Gene lists read by software from the paper's tables and supplementary files (Rummagene). Names were converted to human gene symbols, whatever the organism studied; row order is not kept.

Column: 12920_2022_1258_MOESM2_ESM.xlsx-FinalSNP_INDEL_DATA-GENE
Caption: performed at the Yale Center for Genome Analysis (YCGA) on Illumina NovaSeq6000 platform with **2**  Additional file 2. Supplementary Table 1: Cohort summary table with sequencing and clinical details
Genes (420): GAMT, PIGM, LRP1B, AIFM1, HARS2, LYRM4, RABL3, KREMEN1, KRR1, POLR1E, NSL1, C1RL, MINK1, IGLL5, FLT4, PDZD7, RPL22, IL18, SNX31, MEIOC, SLC25A28, ZNF91, ZNF396, EIF4EBP2, OR2T2, TMEM203, GFRA2, ODAD1, TRIM59, CRTC2, NEURL2, AP1S3, PLCD1, GDI1, ZNF394, SELENOO, RHOBTB2, GPANK1, PRRG4, KRTAP1-1, ARSH, SEC22C, MFF, TRDMT1, MPV17L, DLG3, OR11G2, FAT4, POLR2A, UEVLD, KANK2, ENG, C11orf21, SAMD5, ATF6, CGAS, GAS1, ZKSCAN3, ZNF80, GOLGA8B, MTAP, DNAH14, TMED4, MAP4, RHBDF2, TMEM176B, SGK2, OR2J2, FKBP5, PREX1, ZNF333, SKP2, PRMT9, COL12A1, TMEM219, GID4, ERN2, ELAVL4, ZNF343, TARM1, SLC44A1, HERC4, MRPL30, TNRC18, C20orf203, AKAP9, PDE11A, CBLL2, PPP6R2, PISD, TSPAN31, SLC36A2, RPL28, EHD3, TH, ZFPL1, ZNF335, ASTN1, ZNF493, DGKI, SLCO3A1, APOB, ENTPD4, HYPK, JADE1, THBS2, HSPA14, TRMT10B, GCNA, TMEM69, SGO1, NUDT21, GATD1, PDCL2, SLC4A3, FABP6, PDE6B, TPPP, KIF1B, PSMB2, RTL10, PPARD, SNX21, ACBD7, PLA2R1, CPOX, ZFP36, SIDT1, KIF13A, ZRANB1, FES, MDH1, C2orf68, CAPN15, CDHR4, PROX1, SMARCB1, SLF2, STEAP2, ATF5, PPHLN1, MUC5AC, PLK2, NAAA, SBDS, MERTK, WNK1, RAPSN, GON4L, C16orf89, PNISR, ARHGAP45, COL2A1, NPIPB3, METTL22, MUCL3, CTSE, CDC27, PLS3, FBLIM1, RPL24, ALDH7A1, RNF170, SSTR3, ETNK2, YME1L1, DPH5, ADGRF1, GDPD1, PCNX2, ZNF669, FOXO1, AKT1S1, JOSD1, ZNF556, GOLGA6L2, FAM184A, FAN1, PRKCA, ATRX, ZNF195, KHDC1, PROSER3, ANO5, EDNRB, PIM2, MSH5, PRAP1, CHURC1, USP17L10, HARS1, CLRN1, METTL21A, SAMD7, CASP10, ATM, TCF20, ZNF567, ZKSCAN1, AGPAT1, MUC12, ABCA3, IFNA17, IMPG1, CSAD, ZNHIT3, PBRM1, RIMS1, PHF3, SHE, USP17L8, CBFA2T2, ITPKB, ADAM19, QKI, GREB1, SORBS1, POLG, PCDHA9, CYP3A5, SPTLC1, YAF2, HNRNPK, TOR1AIP2, EIF2AK4, HS3ST4, DENND2A, CBX8, AK9, ACTR8, CAMTA1, SNAI2, OR10H1, DNASE2, OR6M1, UTP23, TOR1B, NACAD, TIGD1, NFKBIB, QTMAN, SLC24A1, CEP44, TERF2, SPPL2A, GM2A, UGT2B17, DOP1B, ASPHD1, LAMC2, SUN2, NLK, SLC24A5, ZFP90, ALS2, SET, DHTKD1, SLC12A8, ABHD18, CYB561A3, OPA3, ZNF587, HNRNPUL1, FBXL8, JAM2, TMEM120B, FAHD1, C6, ZP3, GARIN1A, DPH3, CCDC71, SEZ6L, KIF21B, CYP27C1, ZFAT, FXN, MCUR1, ODAD2, ZMYM4, PGPEP1L, ZDHHC3, DISC1, CMPK1, CSKMT, XPO1, DNASE1, DCHS2, ITGA3, NMNAT1, PARD6B, C3orf62, GALNT15, LST1, RIPOR2, ZSWIM8, POLI, PTPN2, GLDC, CATSPERT, CELSR3, AKR1B15, DGAT1, INPP5A, MUC4, PSG3, ZNFX1, SPEG, SPDYE16, COL4A4, WDR55, KLF17, ZFX, IGSF22, TTLL11, TAF8, XKRX, PLCB2, SPRY3, LAMTOR4, UBALD1, APOL1, DNAH11, EARS2, CPNE4, GFOD2, NOCT, SRGAP1, MBTD1, FRY, ZFP64, KAT2A, ATP4A, NUP155, CTSL, BTG3, INSR, TMEM108, RING1, CABP1, NOS1, SLC39A11, UBE2W, DUSP22, RAD9B, GTSE1, PMAIP1, RPP30, CES2, GEMIN5, FYTTD1, TMCC1, SERPINA3, POLR1C, STXBP2, MPHOSPH10, AP4M1, HDAC6, IL11RA, ZBTB25, ADI1, ZNF740, SYT4, ZBTB44, IGF2BP3, SPACA9, TESMIN, TNFRSF1A, GATAD1, PLPP5, BRIP1, PACRGL, TTN, CLSPN, MET, GTF3C5, NBPF14, MMP13, MATN1, TP53INP2, MAML3, SYT17, VPS50, USP4, SERPINB6, CLEC19A, TNKS, PDE12, DTD2, NF2, BMP4, AP4S1, AASDH, ARID4B, BOD1L1, GRIN2B, NRDE2, ESCO1, COPA, CASP8AP2, CTSC, PTOV1, SLC6A2, MICA, CREBBP, EEF1D, TRAF7, EVPL, KCNH6, PKP2, RMND1, CPEB1, AXIN1, SEPTIN11, NBPF20, IVD, RIC3, HSPB6, THAP6, ADGRG2
